Paper: PMC6974435
Source: Rummagene, which extracts columns of genes from supplementary tables. Genes are given as human symbols even where the study used another organism, and not in the table's order.

Column: 41380_2019_609_MOESM3_ESM.xlsx-Microgliome_hpa-Gene; 41380_2019_609_MOESM3_ESM.xlsx-Microgliome_hpa-Gene_name
Caption: Microgliome genes were selected based on several seminal transcriptomic studies [25, 26, 63, 68, **1**]  Supplementary Table 1
Genes (39): ADGRE1, BIN1, CD22, CD300E, CRYBB1, CSF1R, CX3CR1, GPR34, GPR84, GRN, HEXB, HOXB8, IRF8, ITGAX, ITGB5, LDHB, LGMN, MAFB, MRC1, OLFML3, P2RY12, P2RY13, PRDX5, PTPRC, RGS10, RNASE4, S100A8, S100A9, SALL1, SLC2A5, SLCO2B1, SMAD3, SMAD7, SOCS3, SYNGR1, TGFB1, TGFBR1, TREM2, TYROBP
